Source: Rummagene, which extracts columns of genes from supplementary tables. Genes are given as human symbols even where the study used another organism, and not in the table's order.

Genes (86): ABL1 ABL2 ALK ATMIN AXL BLK BMX BTK CSF1R CSK DDR1 DDR2 EGFR EPHA1 EPHA10 EPHA2 EPHA3 EPHA4 EPHA6 EPHA7 EPHA8 EPHB1 EPHB2 EPHB3 EPHB4 EPHB6 ERBB2 ERBB3 ERBB4 FER FES FGFR1 FGFR3 FGFR4 FGR FLT1 FLT3 FLT4 FRK FYN HCK IGF1R INSR INSRR ITK JAK1 JAK2 JAK3 KDR KIT LCK LMTK1 LMTK2 LMTK3 LTK LYN MATK MERTK MET MST1R MUSK NTRK1 NTRK2 NTRK3 PDGFRA PDGFRB PTK2 PTK2B PTK6 PTK7 RET ROR2 ROS1 RYK SRC SRMS STYK1 SYK TEC TEK TIE1 TNK1 TXK TYK2 YES1 ZAP70
Column: cancers-11-01158-s001.xlsx-Table_S1-Supplementary_Table_1_List_of_86_TK_genes_analysed_and_results_of_univariate_prognostic_analysis_for_DFS_in_the_learning_set_N_914
Caption: Click here for additional data file

Genes (413): ABCD1 ACAP1 ACER3 ADA ADAM19 ADAMDEC1 ADAP1 AGR3 AIM2 AKNA ANKRD22 AP1S1 APBB1IP APOBEC3G APOL3 APP ARF4 ARHGAP15 ARHGAP25 ARHGAP30 ARHGAP4 ARHGAP9 ARHGEF1 ARRDC5 ASAP1 ASCL2 ATP5PB ATP5PF BANK1 BCL11B BIN1 BIRC3 BRK1 BRSK1 BTN3A1 BTN3A2 C1QA C1QB C1QC C1orf162 C2 CA2 CACYBP CAMK1G CAV2 CCL5 CCNC CCNG1 CCR7 CCT6A CD19 CD2 CD247 CD27 CD37 CD38 CD3D CD3E CD3G CD4 CD40 CD48 CD5 CD52 CD53 CD6 CD7 CD72 CD74 CD79A CD79B CD86 CD8A CD9 CD96 CDK12 CDK6 CFAP68 CFB CFLAR CHMP5 CHPT1 CLDN12 CNIH1 CORO1A CRTAP CST7 CTLA4 CTNNB1 CTSW CTSZ CXCL13 CXCL9 CXCR3 CXCR5 CXCR6 CYBA CYBC1 CYFIP2 CYTH1 CYTH4 CYTIP DCANP1 DEF6 DGKA DOCK10 DOCK2 DOCK8 DTWD1 DYNC2LI1 DYSF EBPL ECRG4 EEF1B2 EEF1G EFHD2 EGFL6 EHF ELMO1 EOMES EVI2B FAM107B FBXO6 FCMR FCRL3 FCRLA FERMT3 FGD2 FGD3 FGR FLOT2 FYB1 FYN GATM GBP1 GBP2 GBP4 GBP5 GET1 GIMAP4 GIMAP5 GIMAP7 GIMAP8 GMFG GMIP GNG12 GNLY GOLM2 GPAA1 GPR18 GPSM3 GRAP GSDMB GZMA GZMB GZMH GZMK H2AC6 HACD3 HAVCR2 HCLS1 HCST HELZ2 HFE HIGD1A HINT1 HLA-DMA HLA-DMB HLA-DOA HLA-DOB HLA-E HLA-F HNRNPA0 HSH2D HSPA8 ICAM3 ICOS IDO1 IFFO1 IFI35 IFNG IGSF6 IKZF1 IL10RA IL18BP IL18RAP IL21R IL2RB IL32 IL4I1 IL4R IL7R INPP5D IRAG2 IRF1 IRF7 IRF8 ISG20 ISOC1 ITGAL ITGAX ITGB1 ITGB7 ITK JAML KIR2DL3 KIR2DL4 KRT14 LAG3 LAMP3 LAPTM5 LAT LAT2 LAX1 LCP1 LGALS3BP LGALS9 LILRB4 LIME1 LPXN LTA LTAP1 LTB LY9 LYL1 LYN LYPLA1 MAL MANSC1 MAP4K1 MAST3 MCOLN2 MEST MFNG MICAL1 MICB MLKL MLLT6 MMP9 MRPL33 MRPL39 MSN MTURN MYO18A MYO1G MYO5C NCF1 NDUFB3 NFS1 NKG7 NME7 NOA1 NPTN NUP210 OAS2 OASL OAT OSTC P2RY8 PARP12 PARP14 PARVG PCED1B PDCD1 PEX1 PGRMC1 PIK3CD PIM2 PLCB2 PLCG2 PLEK PLEKHA2 PLEKHF1 POP5 POU2AF1 PPP1R16B PPP1R18 PPP1R3C PRDM1 PRDX2 PRDX3 PRF1 PRKCB PRKCD PSMB10 PSMB8 PSTPIP1 PTGR1 PTK2B PTPN6 PTPN7 PTPRCAP PVRIG PXMP2 PYHIN1 RAB37 RAC2 RASGRP2 RASSF2 RASSF4 RASSF5 RBM38 REC8 RFTN1 RHBDF2 RIPOR2 RNF213 RPL10A RPL12 RPL15 RPL17 RPL21 RPL22 RPL26 RPL30 RPL35A RPL7 RPLP0 RPS15A RPS17 RPS2 RPS4X RPS5 SAMD3 SAMD9L SASH3 SELL SEMA4A SEMA4D SERPING1 SF3B6 SH2D1A SH2D3C SH3BP1 SIGLEC10 SIPA1 SKAP1 SLA SLAMF1 SLAMF6 SLAMF8 SLC12A2 SLC15A3 SLC16A3 SLC1A3 SLC2A6 SLC38A10 SLC39A6 SLC7A7 SLC9D1 SMAP2 SP140 SPG21 SPOCK2 SRC ST3GAL5 STAT1 STAT2 STAT4 STK10 STK4 SYK SYPL1 TACC3 TAP1 TAP2 TAPBP TBC1D10C TCEA1 TCIRG1 TCL1A TCTN3 TENT5C TGM2 TMC6 TMED10 TNFAIP2 TNFAIP3 TNFRSF13B TNFRSF14 TNFRSF1B TNFRSF25 TNFRSF4 TNFSF13B TOMM20 TOX2 TRANK1 TRPV2 TSC22D1 TSNAX TSPAN32 TSPAN33 UBA7 UBD UBE2L6 UCP2 UNC13D UPP1 UQCRH VCAM1 VKORC1 VPREB3 VSIR WARS1 WAS WEE1 XAF1 ZAP70 ZFAND6 ZNF239 ZNF683 ZNF831 ZNG1E
Column: cancers-11-01158-s001.xlsx-Table_S2-Unnamed_1
Caption: Click here for additional data file

Paper: PMC6721506
